Source: Rummagene, which extracts columns of genes from supplementary tables. Genes are given as human symbols even where the study used another organism, and not in the table's order.

Genes (595): IFT57 DTNBP1 HYCC1 CREM MAF GADD45G COX17 RHOH ACTR3 VEGFA DDX60 YIPF6 MOB3C CHMP5 LTB SESN2 GOLT1B DMWD RPS6KA5 EIF2S1 NOP16 KLF6 NAMPT TANK SAR1A IFI6 LRRC42 BLM TARS1 SLC39A10 IFNG POC1B OXNAD1 HSP90AA1 C19orf47 POMP HBEGF MED19 WIPI1 IL4R BMP2K ELOC SENP1 IL27RA ADPRS MIIP CTSC OAS1 MAPK8 MANF PCK2 PTTG1 HERC6 USP16 FILIP1L TIMM44 STC2 RALA ADAM19 FBXO22 LYRM1 SACS NMI ASNS TNFRSF12A NFKB1 GRAP2 IMMT ITGA2 DPH3 SPATA24 SLC27A2 LDLRAD4 SPATA21 NFYA BAZ1A TMEM126A SELENOS XIAP CCT5 STIM2 LGALS9 TMEM222 SOS1 KIAA0040 IDH3A RAB3GAP1 SLC35F3 EIF2S2 TOP1 ETV6 EIF2AK2 RRP15 PLAU ZNF593OS PA2G4 RP2 MRPL35 TXNL4B SLC7A11 TPM4 GRPEL1 ZNF282 FRMD4B UBXN8 SEH1L SEC61A1 CRYBG3 CYTIP CD33 CEACAM1 ZBTB32 PPP2CB KDSR STIP1 EIF5B RSAD2 SFXN1 LTA SIRAL1 FZD6 PHF20L1 FUBP1 KARS1 SPTLC2 SELENOK SLC7A5 SLC25A32 HBS1L NDFIP2 VAV1 ACTN1 NCOA7 IFIT3 EXOSC4 AGFG1 RELB COX10 MFSD6 NCOA3 UBE2E1 DENND1B ARID3B IL12RB2 SARS1 GZMB LRP8 RASSF8 UBA2 MMD MTCH2 ETF1 NLRP2 TSR1 SFPQ KBTBD8 GADD45B PGAM5 LFNG NMD3 GAR1 NR3C1 SLC16A3 PSAT1 LANCL2 CCDC47 FAM107B SAT1 TP53RK TIPIN BZW1 EBP CAAP1 BCL2 SNRPB ARPC5L PLEKHB2 CRISPLD1 DGKH SLC35C1 BATF3 TNFRSF18 YARS1 SIRT1 VMP1 IRF7 NME1 TCP1 MAP4 MSANTD4 PYCR1 ECHDC1 COPRS STARD3 FGFRL1 CTH FAM241A TRAT1 PFDN2 FAM3C STX3 DCAF13 TINF2 PTGER4 CD48 SLC25A44 GLI2 FAM91A1 CHAC1 ARHGAP11A MRPL12 NIBAN2 ATF4 KIF3B GLS CYCS MAD2L2 APOBEC3G RRP12 PDE4B GPD2 GRWD1 SP4 WDR12 IL13 ZNFX1 INAFM1 UPP1 MYD88 NTRK2 SLC3A2 MYO1E STARD3NL PTPN7 IFIT1 CDKN1A LMNB1 DPYSL2 LARP4 SLC15A4 NOLC1 RIGI ARF4 DUSP6 PHF23 FOSL2 ZNF140 RRS1 TNFRSF1B XBP1 BUD31 CPNE5 SAMSN1 SLC16A1 IFI16 DKC1 BHLHE40 STAT1 MAT2A FTSJ3 METRNL TDRD7 EPAS1 BATF SOAT1 BCL3 PAK1IP1 MED14 CCR2 TRIB3 ME2 IL18R1 PHLDA1 TXNDC17 KLHL2 CSF1 POLR1F YES1 PMF1 HDGFL3 PPAN KDM5B CLDND1 CCDC9 ADARB1 HK1 PBDC1 QTRT2 GTF2H2 HPGD SLC52A2 POLR3D ZPR1 CCR5 CSTF2 PMAIP1 DCUN1D5 PUM3 SOCS2 PSMD14 GNA15 NEDD9 MFN2 HCCS LCP2 LMO4 HNRNPAB ATG5 CD69 DNAJC12 TNF EXOSC3 TLE3 SPATS2L RBM3 KIF3A DNAJA1 LAPTM4B MX2 CTSH NIP7 PEA15 TASOR2 EPSTI1 CAB39 PWWP2B OGFR RAP1B SNX10 MX1 NAB1 ULBP1 ABCE1 VASP KAT2B DPP9 IL18RAP CHST11 SLAMF1 CEBPB TMEM268 IARS1 TLNRD1 HELZ2 IFIH1 MYO5C EMC8 CASP7 TMEM106A AARS1 PARP14 N4BP1 CARS1 SAMD9L DDX21 SRF SPRY1 GTPBP4 UTP20 GOT1 TRIM21 UBIAD1 CWC22 CCN6 EMP1 LAP3 RFLNB SLC16A7 PRKD2 STRN3 TMEM217 DNAJB12 DCUN1D3 PPP6R3 GNL2 WARS1 KNOP1 CMPK2 PRNP ZSWIM6 DENND3 PRPF38A GARS1 NOL10 MARS1 LIF SLC4A10 KDM6B IL5 OSBP PSMB5 ARL8B NIFK EIF6 NOC3L STX11 GPN1 SLC1A5 DDX60L PRKX CCDC77 MDFIC IL2RA TMEM126B CASP3 CIITA MAP2K4 AP4E1 DTX3L PSPC1 MED27 TNRC18 CCNYL1 RAB11FIP1 USP15 CCND2 WDR43 LRRC59 UBALD2 WDR3 RRP7A PIP4K2A PLEKHO1 CBFB CMTM7 RUNX3 TNFSF10 BRIX1 IFI44 TAB2 PSME3 CDK6 UTP6 IKZF4 PGK1 ACTG1 PPP1R16B SLC26A4 ZNRF1 WDR44 LRCH1 KANTR CKAP2L XAF1 MRTO4 OAS3 ADO TIMM8B ZNF655 STK26 RRN3 STAMBPL1 ZCCHC2 MYADM CTU2 SNRNP40 FARSB STK17B GFM1 MAPKAPK3 SH2B3 FURIN ACTB SEC14L1 HCFC2 TNFRSF8 YWHAE FLOT1 ETS2 RPF2 SPIN1 FNDC3B NAA35 DSE ARF6 BYSL WDR4 CTNS MYDGF PAK1 FBXO6 DPF3 GPT2 COCH GPR82 CKLF SNRPD1 GBP1 ISG15 HTATSF1 PTGER2 SNX30 COX20 POP1 HIF1A MCTP2 RIOK1 ARAP2 NUP58 HSPH1 HK2 NARS1 SFMBT1 DNAJB11 IFI35 ATF3 FASLG PLSCR1 RBCK1 DR1 ADM2 ATP2A2 IFIT5 DDAH2 USP11 SRFBP1 APOL6 ATP6V0A2 TRIP12 SPAG6 EMG1 TMEM33 SKI CNIH4 MID1IP1 RGS16 IVNS1ABP UTP11 TMED9 CRYBG1 UBA6 PSMG1 JUND CD2AP HAX1 PARP9 EMC6 STAT3 AHR EBNA1BP2 ZFP69B ISG20 MTHFD2 CTPS1 PPRC1 EIF4G1 SKIL MTHFD1L WDR25 SBNO2 GPATCH4 ZNF469 SH2D4A ARID5B ETV7 LARP1B EFR3A TOX CNP CEBPG IRF4 CD38 USP14 ZNF587B SLC7A1 DHX36 SEC23B IFI44L NDUFAF4 PHTF2 DUSP5 PNPT1 ZC3H4 OAS2 ERI1 MRPL3 MFHAS1 MCM6 NR1H2 SUSD6 TGFBR1 NKIRAS2 PHGDH PIM1 SLC5A10 TUBE1 USP18 MYB U2AF1 GPAT3 CIAO2B ARCN1 PTMS HEATR1 NOL6
Column: mmc12.xlsx-DEG_IL-15-Unnamed_51

Genes (593): NARS1 IL27RA ATG5 OAS3 DDX21 VEGFA TNF TIPIN MAT2A ATF4 IFI44L ATP2A2 LAP3 LRP8 STARD3NL CAAP1 ASNS SLC7A5 SEH1L U2AF1 MIIP COX10 RRS1 SENP1 SFMBT1 TMEM268 TMED9 SOS1 ZNF140 IMMT CRYBG3 AP4E1 NAB1 ERI1 BLM SLC7A11 GPN1 TGFBR1 RELB EIF6 PCK2 PBDC1 STX11 BMP2K HYCC1 WDR3 STK26 SACS MMD ZNF587B MRPL35 CIITA BCL3 PTMS SH2B3 PSME3 LRRC42 DGKH CD2AP QTRT2 GFM1 NCOA3 SP4 MTHFD1L DHX36 ARF6 PNPT1 GRAP2 CNP DUSP6 PTGER2 NOLC1 TXNDC17 FBXO6 DPF3 RRP7A MAPK8 TRAT1 SH2D4A FAM3C MFSD6 YWHAE TIMM44 TNFRSF1B LTA APOBEC3G TMEM33 TMEM126B RASSF8 HK1 IL13 NME1 PYCR1 FBXO22 POLR1F DPP9 UTP6 ZFP69B ADAM19 BCL2 ETV7 GOLT1B NAMPT PLAU HIF1A POLR3D IKZF4 PPP2CB IFI16 MAP2K4 SLC16A7 CCNYL1 DDX60 MX1 FNDC3B EMG1 RAB11FIP1 GADD45G RUNX3 IFIT1 NAA35 GBP1 GLS FZD6 ACTB LARP4 EPAS1 MYO1E MSANTD4 PRKX CCDC77 HSPH1 INAFM1 CEBPB SLC35C1 CPNE5 YIPF6 PHF20L1 WDR44 SPATS2L DNAJC12 SLC25A44 IL18R1 LMO4 TMEM126A XIAP SAT1 SNRPD1 CHST11 MCTP2 TMEM217 ARF4 ISG20 SPAG6 USP18 SNRPB TLE3 EXOSC4 ADPRS MED14 LTB TNRC18 N4BP1 KBTBD8 UBALD2 ULBP1 NKIRAS2 PWWP2B HCFC2 EIF5B ACTG1 ZNRF1 GNA15 LIF DTNBP1 CMPK2 DCAF13 TARS1 HBEGF CCND2 PLSCR1 SEC23B NEDD9 SELENOS HAX1 HSP90AA1 CREM CCR5 DPYSL2 ARL8B TAB2 LCP2 ARID5B COCH PHLDA1 TASOR2 KNOP1 COX20 CRISPLD1 ARPC5L EIF2AK2 PRPF38A DDAH2 CWC22 ACTR3 SEC61A1 SAR1A PEA15 LGALS9 MYADM BZW1 APOL6 RRN3 SLC39A10 AGFG1 FUBP1 FOSL2 SKIL CTSC STC2 SAMSN1 TOP1 PHTF2 METRNL ARHGAP11A STAT1 GLI2 UBA6 TNFRSF18 JUND PDE4B GPD2 LFNG PARP14 TMEM222 STRN3 FAM107B IL12RB2 HDGFL3 WDR4 NDFIP2 RBM3 FGFRL1 OGFR CIAO2B DNAJA1 SLC4A10 TP53RK CYTIP XBP1 PTGER4 SFXN1 RAB3GAP1 CDKN1A ARID3B CCN6 PAK1 SLC25A32 PLEKHB2 ME2 DENND1B PIM1 KDSR ADO UBA2 IDH3A PGAM5 PFDN2 FAM241A PSMB5 DKC1 FARSB PSMD14 IFNG GPATCH4 ZNF469 PHF23 CKLF MID1IP1 BRIX1 UBXN8 UTP20 COPRS ISG15 RAP1B WDR12 ECHDC1 OSBP MOB3C TNFRSF8 GPR82 MFN2 MDFIC KLHL2 CNIH4 POMP IFI6 UBE2E1 DR1 BUD31 MYO5C LDLRAD4 NOC3L PSMG1 SLC3A2 CARS1 KIF3A ETS2 PAK1IP1 EMC8 ZNF282 PRNP PRKD2 GZMB EIF2S1 STARD3 HBS1L PUM3 PMF1 MYB STK17B NUP58 PARP9 GRPEL1 TANK IFIH1 STIP1 USP11 CSF1 FURIN FLOT1 STAT3 DNAJB11 CYCS MYDGF SRFBP1 EBP TSR1 RRP12 NFYA WDR43 EIF4G1 IL5 CTU2 KLF6 DSE YARS1 GPT2 SOCS2 EPSTI1 CDK6 RSAD2 CISD3 EIF2S2 VAV1 NOP16 HCCS POP1 FILIP1L TMEM106A LMNB1 BAZ1A NIFK WDR25 FAM91A1 SOAT1 SNX30 FASLG MAP4 STAMBPL1 PTPN7 DCUN1D3 PHGDH FTSJ3 CD48 IRF7 CLDND1 SIRT1 YES1 CHMP5 DCUN1D5 CD69 NTRK2 SLC1A5 CCDC9 MAPKAPK3 PA2G4 CASP3 SLC27A2 SEC14L1 ARAP2 PPRC1 NLRP2 HERC6 CEACAM1 UBIAD1 SESN2 SLC5A10 SLC7A1 RPF2 ZCCHC2 KAT2B PSPC1 PMAIP1 NOL6 SPATA21 HTATSF1 C19orf47 KARS1 STX3 SLC26A4 EXOSC3 GNL2 RFLNB PPAN IRF4 RP2 CTSH ZSWIM6 GTF2H2 DENND3 NIBAN2 USP15 TDRD7 USP14 IARS1 RRP15 KANTR OAS1 RALA OXNAD1 NMD3 ETV6 TOX ITGA2 POC1B ADM2 MED19 CTPS1 MFHAS1 HPGD OAS2 SLAMF1 GTPBP4 RIGI HELZ2 SNRNP40 MTCH2 ADARB1 WIPI1 TNFSF10 RBCK1 PLEKHO1 MANF AARS1 MAD2L2 PSAT1 IFI44 PPP6R3 FRMD4B IFI35 DPH3 PLA2G2C DTX3L LANCL2 EBNA1BP2 LAPTM4B NCOA7 CTH STIM2 CKAP2L GADD45B MED27 BYSL EFR3A KIAA0040 MAF CCT5 IFIT5 VASP CD33 SPATA24 MTHFD2 RHOH LRCH1 PTTG1 DMWD CSTF2 ZBTB32 KDM5B CHAC1 RPS6KA5 CEBPG TPM4 SNX10 SLC15A4 ZNFX1 PIP4K2A SELENOK LYRM1 CASP7 TRIM21 IFT57 VMP1 EMC6 ABCE1 ACTN1 ATP6V0A2 IL2RA CD38 SPIN1 DDX60L NOL10 HNRNPAB TRIB3 CMTM7 MCM6 DUSP5 GAR1 MRPL12 UPP1 COX17 TUBE1 EMP1 ZC3H4 GOT1 ELOC HEATR1 SLC52A2 AHR USP16 LARP1B ARCN1 SLC16A3 IFIT3 PPP1R16B NR3C1 SRF CBFB MYD88 RGS16 MX2 TRIP12 TNFRSF12A WARS1 SUSD6 RIOK1 ZNF655 RBM8A DNAJB12 NDUFAF4 NIP7 PGK1 XAF1 CTNS BATF3 TXNL4B TCP1 LRRC59 CCR2 PIGW BHLHE40 KIF3B BATF MRTO4 SIRAL1 HK2 UTP11 ETF1 IL4R TINF2 SPRY1 TLNRD1 SPTLC2 NMI SFPQ ZPR1 ATF3 KDM6B SKI IL18RAP SBNO2 IVNS1ABP NFKB1 TIMM8B NR1H2 CAB39 CCDC47 SAMD9L GRWD1 SLC35F3 MRPL3 SLC16A1
Column: mmc12.xlsx-DEG_IL-15-Unnamed_58

Genes (525): RPS6KA5 PDCD2 LMO4 NOP16 HYCC1 IL5 ACTG1 DDAH2 CHAC1 GLS ELOC DNAJC12 CTU2 NARS1 TCP1 LYRM4 NDFIP2 TMEM106A BZW1 FNDC3B LTB NTRK2 ZSWIM6 SAT1 STAT1 OSBPL3 SESN2 CBS SKIL CCN6 BLM GSTO1 BMP2K ANTXR2 CAMKK2 TNFRSF18 GLI2 FRMD4B ITGA2 GART TNFRSF1B GPATCH4 HAX1 ADM2 PFDN2 GARS1 UPP1 TARS1 SLC25A32 FUBP1 PA2G4 NME1 DUSP6 IVNS1ABP CISD1 RBCK1 POLR3D MAGOHB MID1IP1 RPL22L1 LRRC42 PSME2 TNRC18 PPRC1 HIF1A XBP1 DPH2 MTHFD1L RFT1 DPH3 HK2 HNRNPAB MYO1E MAPKAPK3 POMP PRNP HERC6 MAN1C1 TLNRD1 PIM1 NOL7 TIMM8B STAU2 PTGER2 MAF UBXN8 LFNG MFHAS1 POC1B SPATA24 ENDOD1 CIITA CAB39 PUM3 SLC1A5 CTH SLC4A10 VARS1 SFXN4 BYSL ERI1 CBFB USP18 HBEGF IL18RAP SPATA21 HELZ2 SNRPG ATP7A HCCS TRUB1 EPAS1 PHGDH DCUN1D4 EIF2S1 MDFIC MRPL12 MAST4 NCOA3 KARS1 DDX21 DESI1 FILIP1L HSD17B12 SPATS2L NOC3L RASSF8 SLC9A7 BATF3 PEA15 ACTN1 ZNRF1 PSMD14 TMEM217 PAK1 ACTB CNIH4 EIF6 RNF144A PCK2 MIX23 PAICS GOT1 CHST11 MIIP SNX10 GPT2 CHMP5 TXNRD1 ADO PDCD11 MRPL3 BCAT1 SEH1L PAK1IP1 SLIRP CCDC47 MCTS1 LRP8 LDLRAD4 FAM3C SH2D4A HUWE1 PLSCR1 IDH3A DPYSL2 CIAO2B ISG20 RAP1B DDX60L BCL2 LTA NIFK LYRM1 POLR1G LIF ZNF282 HIGD1A DDX10 NOLC1 OAS1 TNFRSF8 SLC26A4 COX20 SLCO4A1 TRAT1 EIF2AK2 GPR35 PPP1R14B TSR1 SNRPB SLC52A2 PDE4B MTCH2 IKZF4 LCP2 EPSTI1 RAD23A PXK CLDND1 SIRAL1 EFR3A UBE2A GBP1 KAT2B TMED9 ZNF593OS BHLHE40 INAFM1 PNPT1 RNF157 RHOH OGFR SLC7A5 ISG15 CCDC184 BANF1 GPD2 IFI44 TRIB3 TWNK EWSR1 AARS1 TMEM126A LGALS9 TOX USP14 EIF4EBP1 ADARB1 EEF1E1 SARS1 USP11 GRAP2 ITPA DKC1 MED27 ATF4 PYCR1 IRX3 ATF3 STK26 POLR1F SLC35F3 LDLR WDR3 MAP2K4 DDX60 LAP3 MAT2A SH2B3 RRP8 CKLF EIF2S2 HSBP1 RPL26L1 PIP4K2A TXNDC17 TLE3 WDR4 ZNF587B SRPRB KDM5B MX1 CD55 HSPE1 DTX3L MED14 AFDN PSMD8 BCCIP NCOA7 TMEM126B DUSP5 RRP15 PMF1 SPTLC2 EXOSC4 ECHDC1 SHMT2 TMEM268 CEBPB MCM6 FASTKD4 CEACAM1 USO1 KIAA0040 OAS2 CCR5 KLHL2 EBNA1BP2 LSM6 SPRY1 FAM241A ADAM19 RAD21 RSAD2 CELF2 CTNNA1 MYDGF PARP9 RANBP1 PBDC1 SLC3A2 GRPEL1 IL2RA HDGFL3 TMEM33 ACVR1B PJA1 TOMM40 PSPH CARS1 CTSH PARP14 YIF1A RAB3GAP1 COX17 DPP4 TM6SF1 BUD31 FBXO6 VEGFA SLC16A1 TNF IL17RB FLOT1 DUS4L TPM4 WDR12 IFI35 NDUFAF4 STIP1 EMP1 GPAT3 LARP4 ARHGAP18 CTSC NPM3 MAP4 TFDP1 YIPF6 OXNAD1 CD48 PLEKHO1 VMP1 ARF4 LAPTM4B MAPK8 FARSB PSAT1 JDP2 TIMM13 GNL3 SLC7A11 UTP11 SAMD9L EBP CRYBG3 COPRS WARS1 RRN3 FTSJ3 NMD3 MIA2 EIF4G1 SLC38A5 KIF3A MRPL15 PGK1 DENND1B IFI44L CYCS SP4 PLAU XPOT PLEKHB2 UTP6 IFI6 HPGD IARS1 ENO1 POP1 NEDD9 GPN1 CTNS ASNS SRFBP1 GNA15 PSMG1 RALA TP53RK FCHSD2 RNF213 FAM107B TMA16 FURIN MYO1B DCUN1D5 IFT57 CCND2 SRM MMD DPF3 ACTR3 MYO5C IMMT EMG1 MRPL54 AP1AR SLC19A1 ULBP1 PRMT3 MTHFD2 IL18R1 KNOP1 SOCS2 UBIAD1 RIOK1 MX2 CTPS1 WIPI1 SEC23B SYNCRIP ARPC5L PTTG1 COPB1 TANK ATAD3A GNG5 SELENOK ATP11B ZBTB32 UBE2E1 TOX2 EPRS1 IL12RB2 CD38 PPAN GZMB ZSWIM3 SEMA4A GTPBP4 XPO5 HSPH1 IL4R CMTM7 CCDC9 MARS1 CCT5 SNAP47 CREM UBA2 COL5A2 NOP56 SEC61G IRF7 MRPL24 CCR2 PSMA7 GAR1 HSP90AA1 AP3M2 STAMBPL1 TIMM44 NIBAN2 POLD2 YARS1 ARL8B STC2 ABCE1 PPP2CB ARPC2 MOB3C GLRX2 TSEN15 PHLDA1 CKAP2L PCGF5 PMAIP1 HSP90AB1 ENOPH1 NLE1 SLC27A2 SOS1 RPF2 GADD45G PTMS HTATSF1 CEBPG STX3 RBM3 SETBP1 ETV7 EIF5B WDR1 SFMBT1 MAD2L2 IFT74 GOLGA7B RER1 SERBP1 ACTR10 SPIN1 LONP1 OAS3 XAF1 VASP MRTO4 UCHL3 RRP12 RRS1 APOL6 KHDRBS3 TNFSF10 UTP20 PHTF2 TAB2 NOTCH2 NOL6 AHR MANF FBXO22 NR3C1 RAB33A IL13
Column: mmc12.xlsx-DEG_IL-15-Unnamed_61

Genes (525): UBA2 UTP11 AP3M2 PARP9 MYDGF SLC1A5 ARF4 SP4 TADA2A CTH RRN3 RPS6KA5 NLE1 SLC9A7 RPF2 SLC4A10 EWSR1 ZSWIM6 CEACAM1 NOL6 COX17 IMMT SLIRP CRYBG3 LONP1 OAS3 GPATCH4 DCUN1D5 MDFIC PIM1 MID1IP1 HELZ2 MFHAS1 TMEM268 CREM POLR1F SOS1 KDM5B PIP4K2A YIF1A IFT57 EFR3A VEGFA BCCIP TNFRSF8 GLRX2 LCP2 CEBPG MAPKAPK3 XPOT PLAU LIF SLC27A2 SEMA4A GPT2 PPAN NOC3L HDGFL3 OAS1 EMP1 MIA2 WDR12 PXK MAPK8 ZBTB32 SLC19A1 EPSTI1 KIAA0040 CMTM7 CCDC184 BHLHE40 ERI1 SLC16A1 MTHFD2 IL18R1 UCHL3 MAF TNF ACTG1 MCTS1 PTMS FAM241A TCP1 HTATSF1 SLC3A2 ZNF587B CCN6 DDX60L CIITA VARS1 SNRPB SH2B3 HBEGF WARS1 LRP8 GPD2 OGFR EEF1E1 ARHGAP18 GART USO1 CKAP2L RFT1 PHGDH NIBAN2 BCL2 LRRC42 DPYSL2 MAT2A CTPS1 MAP4 ENOPH1 EXOSC4 NOL7 TMA16 RANBP1 MED14 IFI44L PMAIP1 HSP90AB1 LARP4 UTP20 ISG15 ATP7A HSPE1 PSMG1 SETBP1 NOLC1 HAX1 SEC23B EIF2AK2 GNA15 PARP14 RALA SLC25A32 PAK1IP1 RAP1B LAP3 TMEM217 SLC7A5 AARS1 TMED9 PIGW BMP2K OSBPL3 NDFIP2 XBP1 EPRS1 TRUB1 PJA1 PRMT3 TAB2 MOB3C KIF3A NIFK ABCE1 WIPI1 ENO1 GAR1 CELF2 DENND1B LSM6 SAMD9L EIF5B MTCH2 POLR3D UBE2E1 AFDN CAMKK2 IL5 MRPL15 PUM3 FNDC3B POLD2 UBXN8 RRS1 GLS EMG1 HYCC1 KARS1 TSR1 UBIAD1 CTU2 BANF1 CARS1 NOP16 CD55 HSBP1 ETV7 RIOK1 IRX3 BUD31 TRAT1 TMEM33 SAT1 SLCO4A1 NCOA3 BCAT1 PSMD8 TNFRSF18 SYNCRIP PSME2 RAB33A ISG20 CIAO2B CISD3 KLHL2 ATAD3A SFMBT1 CLDND1 SPATA21 ECHDC1 MX1 NR3C1 SRFBP1 BZW1 ACTR3 PAICS ATF4 POP1 NOTCH2 IFI6 HERC6 DCUN1D4 GNG5 ACTB NPM3 EIF6 MAGOHB MIX23 DDAH2 GSTO1 FBXO22 SLC38A5 PLA2G2C GADD45G CBFB BLM RRP12 ADM2 RRP8 FAM3C RAD23A DUSP14 USP11 KNOP1 SH2D4A SELENOK ZNRF1 TRIB3 TARS1 SPTLC2 BATF3 ANTXR2 ATP11B HNRNPAB TSEN15 SLC35F3 LTA CYCS IKZF4 IRF7 MCM6 GZMB TMEM126B FUBP1 CHAC1 ADAM19 STIP1 SRPRB YIPF6 OAS2 SERBP1 GRAP2 TNFRSF1B CCT5 TP53RK VASP PPP1R14B DKC1 LGALS9 PA2G4 TNFSF10 SNAP47 MMD TNRC18 FURIN NMD3 MTHFD1L IL2RA NEDD9 RAD21 FAM107B SKIL LAPTM4B WDR4 PLSCR1 RASSF8 MAD2L2 CKLF HSD17B12 PTGER2 IARS1 SNRPG TPM4 CAB39 LFNG PMF1 MRPL24 SHMT2 MIIP GRPEL1 VMP1 IL4R EIF2S1 MANF AHR PCGF5 STAU2 PBDC1 CD48 TIMM13 RNF144A PSMD14 PSPH TMEM126A CTSC EIF4EBP1 FCHSD2 SRM NCOA7 TANK USP14 RER1 IL17RB CHMP5 ITGA2 TLNRD1 COX20 CEBPB RBM8A CTNNA1 COPRS RNF157 PRNP TOMM40 LTB PAK1 MAN1C1 APOL6 MYO5C CISD1 UBE2A NTRK2 PHTF2 ELOC CNIH4 IFT74 UTP6 INAFM1 EBNA1BP2 DPF3 PTTG1 SFXN4 TXNRD1 PNPT1 FRMD4B SOCS2 HK2 TFDP1 RRP15 PSMA7 JDP2 STAT1 GPN1 DDX10 COL5A2 RNF213 OXNAD1 TLE3 KAT2B POMP MYO1B RSAD2 RBM3 EBP ARPC2 HSP90AA1 PPRC1 SPATS2L IL13 ITPA MRTO4 SNX10 DDX60 PCK2 LYRM4 AP1AR GOT1 MRPL12 USP18 ACTN1 CCND2 FTSJ3 SLC52A2 PSAT1 DUSP6 MX2 PLEKHB2 RHOH ACVR1B SPRY1 PGK1 FILIP1L DPH3 HPGD ZNF282 CBS DDX21 ULBP1 SPATA24 RAB3GAP1 UPP1 MAST4 POC1B ARL8B EPAS1 STX3 NOP56 DNAJC12 SLC26A4 HUWE1 CD38 PDCD2 COPB1 LDLR LMO4 WDR3 HIF1A YARS1 MED27 SIRAL1 TOX2 GOLGA7B TM6SF1 NDUFAF4 TMEM106A BYSL ASNS POLR1G MYO1E CTNS DTX3L CCDC9 SLC7A11 DPP4 HSPH1 ZSWIM3 HCCS DPH2 IL12RB2 TIMM44 ADO FASTKD4 IDH3A CCR5 MRPL54 SPIN1 HIGD1A CTSH CHST11 TXNDC17 PLEKHO1 LDLRAD4 MRPL3 IVNS1ABP ADARB1 GBP1 LYRM1 NARS1 DUSP5 ATF3 CCDC47 TIMM8B CCR2 NME1 XAF1 DESI1 RBCK1 GNL3 PHLDA1 GPR35 TOX MAP2K4 ENDOD1 PFDN2 PPP2CB PDE4B KHDRBS3 GLI2 STC2 STK26 PEA15 WDR1 ARPC5L IFI35 IL18RAP ACTR10 RPL22L1 SEH1L IFI44 PYCR1 GTPBP4 SESN2 PDCD11 EIF2S2 EIF4G1 FBXO6 STAMBPL1 XPO5 FARSB DUS4L SEC61G FLOT1 RPL26L1
Column: mmc12.xlsx-DEG_IL-15-Unnamed_68

Genes (100): BMP2K IFIH1 LGALS9 SP110 CNP IFI44L IFIT5 GBP4 TAP2 GIMAP8 GIMAP7 SHFL DHX58 PPM1K OAS3 TNFSF10 RSAD2 XAF1 PARP9 DAPP1 SQOR IRF7 NT5C3A PDE9A HELZ2 GBP2 IFI16 TRIM14 TRIM22 PNPT1 GPD2 ZBP1 TNFSF13B BAG1 SAMD9L APOL6 SAMD9 DTX3L IFITM2 ISG20 SPAG6 LY6E PPP2CB GRAP2 STAT1 SLC38A5 JAK2 MX2 CD38 MYD88 MOV10 ENDOD1 NUB1 IFITM3 IFIT1 HERC5 COX5A RIGI LAP3 OAS1 OAS2 ZNFX1 DDX60 PLSCR1 GPKOW APOL1 ISG15 IFI27 ZCCHC2 ETV7 SP100 GBP5 INAFM1 GBP1 BST2 EIF2AK2 IFT38 CMPK2 DDX60L IFI6 LDLR EPSTI1 PSMB9 DRAP1 EXOSC3 CHMP5 CRYBG3 SHISA5 PARP14 AIM2 MX1 IFIT3 IFI44 MID1IP1 TMEM140 TDRD7 HERC6 OTOF SPATS2L USP18
Column: mmc12.xlsx-DEG_IL-15-Unnamed_71

Genes (101): TRIM14 SPAG6 EPSTI1 LY6E AIM2 LDLR OAS1 IFIT5 USP18 DRAP1 DHX58 MX2 RSAD2 SPATS2L MX1 SP110 BST2 JAK2 IFT38 TAP2 ISG20 APOL6 GBP1 SHISA5 IFI6 OTOF PARP9 IFIT3 DDX60 PPM1K IFIH1 LAP3 ISG15 ZNFX1 MOV10 NUB1 BAG1 SRGAP2 EXOSC3 GRAP2 IFIT1 IFITM3 INAFM1 HERC6 TDRD7 EIF2AK2 GBP4 PDE9A IFI16 ETV7 MID1IP1 TMEM140 SQOR SP100 RIGI OAS2 DDX60L GPD2 SAMD9L BMP2K PSMB9 COX5A IRF7 CRYBG3 MYD88 ZCCHC2 XAF1 PARP14 CHMP5 SAMD9 ENDOD1 PPP2CB GBP2 CD38 NT5C3A TRIM22 DAPP1 OAS3 GPKOW IFI44 TNFSF10 CMPK2 SLC38A5 APOL1 PNPT1 IFITM2 GIMAP8 HERC5 TNFSF13B PLSCR1 STAT1 IFI44L GIMAP7 HELZ2 ZBP1 SHFL CNP LGALS9 GBP5 IFI27 DTX3L
Column: mmc12.xlsx-DEG_IL-15-Unnamed_78

Genes (5): FAM193B VAMP1 ACACA DGKE HSPA8
Column: mmc12.xlsx-DEG_IL21-Unnamed_7

Genes (63): STX16 SNRNP70 CCNL2 LLGL2 TRA2A ARRDC1 SRRM2 ITPR3 SUGP2 PNISR LY9 TSPAN32 AHRR TMEM63A VCL XPO1 NXF1 ATG4B ODC1 SNRPA1 CCNL1 ARHGAP4 RSRP1 UHRF2 CLDN15 ACAD8 RASGRP2 LENG8 ELMOD3 MRNIP ARMC5 DDX17 THEMIS2 SH2B1 CDK5RAP3 CLASRP DNASE1 MYLIP CDC25B KCTD7 NDUFAF6 MOB3A CD300A ATG16L2 SGSM2 SRSF6 C1orf50 SLC67A1 SESN2 POU2F2 CDC14A NKTR CCDC88B EVL DAPK2 SRSF5 PGGHG TTLL3 PROK2 LTB4R GAS2L1 ARGLU1 LUC7L
Column: mmc12.xlsx-DEG_IL21-Unnamed_10

Genes (65): AHRR SNRNP70 CCNL1 RASGRP2 SH2B1 SLC67A1 NKTR THEMIS2 PGGHG ARRDC1 CD300A ZNRF3 SRSF5 SRRM2 LTB4R RSRP1 ACAD8 KCTD7 ITPR3 VCL CLASRP DAPK2 CCDC88B POU2F2 CDK5RAP3 DNASE1 TTLL3 SESN2 XPO1 EVL ELMOD3 ARGLU1 MRNIP MOB3A SNRPA1 ARHGAP4 ATG4B LENG8 TRA2A ODC1 ARMC5 CDC25B PROK2 NXF1 C1orf50 SRSF6 CCNL2 UHRF2 TMC6 NDUFAF6 ATG16L2 MYLIP CDC14A SGSM2 CLDN15 GAS2L1 LLGL2 SUGP2 TSPAN32 STX16 DDX17 PNISR TMEM63A LY9 LUC7L
Column: mmc12.xlsx-DEG_IL21-Unnamed_17

Genes (6): CCNL1 ARMC5 SRSF5 VAMP2 SRSF6 ARGLU1
Column: mmc12.xlsx-DEG_IL21-Unnamed_27

Genes (40): CCNL2 COTL1 TP53I13 SF1 CORO7 ZDHHC14 PTPN7 FBXL5 WASHC2C TTLL3 LTB4R SRSF5 IZUMO4 PGGHG H1-4 ZMYM5 ARGLU1 SRSF6 CDK5RAP3 NXF1 HIP1 CSDE1 HSPA8 MYO1G CCNL1 SRRM2 TNF CCDC88B ZFYVE27 GPX4 RSRP1 INF2 AKAP8L TSPYL2 PNISR ARMC5 RBM38 GBA2 MIB2 PLCH2
Column: mmc12.xlsx-DEG_IL21-Unnamed_30

Genes (41): LTB4R H1-4 PNISR RSRP1 COTL1 ZFYVE27 WASHC2C FBXL5 SF1 CCNL1 PTPN7 SRRM2 CSDE1 TNF CORO7 SRSF5 ARGLU1 MYO1G ARMC5 PGGHG HIP1 IZUMO4 CCDC88B MIB2 GBA2 SRSF6 TP53I13 CDK5RAP3 CCNL2 ZMYM5 GPX4 TTLL3 TSPYL2 ZDHHC14 PRRC2B INF2 RBM38 PLCH2 AKAP8L HSPA8 NXF1
Column: mmc12.xlsx-DEG_IL21-Unnamed_37

Genes (60): BUB1 TP53RK RNF144A CNP ETV6 HERC5 BATF3 PARP9 SNRNP40 CTSC AP1AR SLCO4A1 DTX3L SLC27A2 HDGFL3 RAB3GAP1 TBC1D15 UBASH3B LDLRAD4 KDSR ABCG1 IFI16 BCL3 GBP1 SLC4A7 RSAD2 STAT1 PIM1 DDX60 ZNRF1 ZSWIM3 MX1 IFIT3 FURIN EPSTI1 HPGD GRK5 ADAM19 DTNBP1 PTTG1 USP18 MED27 BATF TCAF2 XRN2 SKIL GZMB LDHA CHST11 MAP3K5 SETBP1 RALA IFI6 UTP11 PDGFRB MTHFD2 SKI SLC16A1 FBXO22 TNFSF13B
Column: mmc12.xlsx-DEG_IL21-Unnamed_51

Genes (61): GZMB BCL3 UBASH3B USP18 ABCG1 LDLRAD4 CTSC TBC1D15 DTX3L FBXO22 MX1 SKI TCAF2 CHN2 BATF3 SLC27A2 PARP9 SKIL HERC5 KDSR HDGFL3 PDGFRB RNF144A TP53RK DTNBP1 SLCO4A1 MED27 GRK5 SLC16A1 HPGD PIM1 ETV6 XRN2 DDX60 ADAM19 ZSWIM3 SLC4A7 STAT1 EPSTI1 RSAD2 MAP3K5 BUB1 CNP GBP1 AP1AR RALA BATF RAB3GAP1 LDHA TNFSF13B SETBP1 CHST11 FURIN UTP11 SNRNP40 PTTG1 IFI6 IFI16 IFIT3 MTHFD2 ZNRF1
Column: mmc12.xlsx-DEG_IL21-Unnamed_58

Genes (8): GRK5 HPGD BCL3 RALA DTNBP1 GZMB PIM1 ZNRF1
Column: mmc12.xlsx-DEG_IL21-Unnamed_61

Genes (9): ZNRF1 CHN2 BCL3 PIM1 HPGD RALA GRK5 GZMB DTNBP1
Column: mmc12.xlsx-DEG_IL21-Unnamed_68

Genes (14): GIMAP7 SNRNP40 PIM1 GTF2H3 CHCHD10 ZSWIM3 GIMAP2 DTNBP1 LDLR NPM3 MRPL15 FBXO22 BCL3 GZMB
Column: mmc12.xlsx-DEG_IL21-Unnamed_71

Genes (15): LDLR DTNBP1 SNRNP40 FBXO22 NPM3 GTF2H3 GIMAP7 CHCHD10 GIMAP2 BCL3 ZSWIM3 MRPL15 CHN2 GZMB PIM1
Column: mmc12.xlsx-DEG_IL21-Unnamed_78

Genes (1409): PRPF38B TRIB2 ATP6V1B2 ARAP3 IFIH1 AP2M1 CRBN RSAD2 PRMT3 DENND2D YIF1B ARID2 TPPP MNMIP1 NME9 ARHGEF1 AIM2 STIMATE-MUSTN1 HM13 IFI27 RBPJ IGF2R CASP7 LEPROTL1 MORC3 CMTM3 COX5A HCLS1 MAP2K3 RND2 FGFBP2 SUPT3H BST2 ATXN2L CFAP70 DOK4 HIPK1 RFX2 AP2B1 PHLDA1 EPB41 MRPS33 MTCH2 ZNG1A APOF USO1 ZC3HAV1 MX1 PYROXD2 GADD45B DHRS3 MAP4K1 CCL18 UCHL3 LAMP3 TRANK1 CCM2 TMX4 RAP1B PTPN7 ENO2 RALB ARID3B SIRPG P2RX4 LDLR ECPAS U2SURP IGLL1 CHCHD7 CASP1 SHISA5 ZBP1 SAT1 KLHL3 KATNIP HMG20B MYO1F KCTD7 GBP2 SLFN12L COPB1 SIRAL2 SYNE2 RPS6KA5 CMTR1 HNRNPDL COLGALT2 HNRNPH3 CD68 SARS1 SEC61A1 GATA3 HNRNPAB RNPC3 TOM1 TM2D2 NAA25 THRA GNAI2 CYTIP DYNC2H1 ATF7IP2 ARL4C ITGB7 DMTN ADAR TUT7 PSME3 AJUBA VPS26B PPOX ENY2 EIF4EBP2 SLC35B1 STAM WDR35 ARGLU1 LAG3 IER5 PSAT1 FHOD1 ASB2 CNIH3 GALM KLHL17 YPEL2 TIMM22 GINS2 MAP3K3 ZBTB7A LRCH4 MX2 SPTLC2 CCND2 SMARCA5 SDF2L1 RALGAPA2 CABIN1 LAP3 FBXL20 KLHL12 SGK1 IRF2 TEX264 RTCB POLR3D GPD2 CD274 VRK2 ARID5A LIN52 PDE4A IL15RA AMPD2 MYL4 TMEM204 EFHC1 GOLGB1 HNRNPL ZNF512 DR1 SPDL1 PRKX EI24 BATF3 PPP1R16B MGLL LRRC8A TUBG2 DDX17 IL2RA MIF4GD PTPN22 PSIP1 MTHFD2 STK40 MAP9 TACC3 DNAJB2 HAX1 CD48 CFLAR UTRN UGP2 UBE2E1 CIMAP1B RGL4 HCCS CCDC184 DHX58 PDLIM5 PIM1 SPTBN1 ERG28 ZBTB43 ALG11 PRPF38A SP110 RNF157 UTP20 TTC31 TNFAIP3 CDK1 MRNIP STX3 CEP128 PGGHG TMC4 KIF3B GBP4 PNPLA7 SNRNP70 CEP85L CFH TUB IL1RN DNMT3A MRPS6 SAMD3 RFT1 CTNS ZDHHC7 RGS14 TAGLN2 SFI1 ANO10 COQ8B HMGB2 CCR5 SLC75A1 USP20 ABRAXAS2 BCL2L14 IFNAR2 PARP14 DRAP1 USP36 TCF7 POU2F1 OGFR TMEM67 TNFAIP1 HNRNPA2B1 RREB1 PRKCH SKAP1 SRRM1 MAD2L1BP IFNG GARS1 ST6GAL1 CFAP69 IFNL1 MXI1 MGA TCHP SEPTIN6 LMNB1 ETV6 FCGR3A EHMT2 GPX1 NMI TRIP12 TRIM22 GIMAP8 TIPIN USP11 SORL1 FBXO32 HSH2D NDRG1 NAB2 BEX4 TIMM8B CWC22 N4BP1 LY9 CDC25B NXF1 EZH1 MNT ERGIC1 MCTS1 WASHC4 EIF4G1 MRPS25 C11orf58 THRAP3 METTL9 MAPK8 SP100 FBXO7 NANS ZFP36L1 BCAP29 TTC39C PSD4 RAD23A TEX30 TTYH3 ATP6V0A2 EMC2 RRN3 ZRANB2 MDFIC LRRC14 COQ8A CACUL1 LDLRAP1 ADA NFIA SFXN1 GEM TMEM109 USP48 HERC5 CCDC9 MRPS18B CLIP1 BBX GPR15 HLA-C YWHAE LIMD2 CD2AP CAP1 ODC1 MED27 LTB4R HDGFL3 KPNB1 SSR3 AFF1 NCOA3 RRBP1 ATG4B CISD1 MLKL CCDC88C LCK DPH2 PUM3 UBAC1 BLM ABCG1 CDC42SE2 MAP2K6 RPS6KA4 RIPK1 TMC6 AGPAT3 HIP1 CALCOCO2 YEATS4 CFAP276 SIN3B PSMA4 BMP2K FYTTD1 HMGN2 MXRA8 EVL TSC22D3 CMPK2 MED15 UBFD1 OASL PRPF39 SPEF2 TMED9 GTF2E2 C4orf33 TOP1 EZH2 ITGA4 GUCD1 CHD1L KATNB1 MLEC ZBTB1 THEM4 NPRL2 RNF31 LUC7L CAT IGFBP6 FCGR3B TLN1 GSG1 DNAJA1 CD79A TCIRG1 SNX6 PIH1D1 DYRK1B PCID2 CBFB NKAIN1 RIGI LZTS2 CCSER2 CCNB3 CIRBP IFT74 EFR3A INSIG1 ADGRE5 STIP1 ESYT1 PPP2CB SMC4 YEATS2 DRC3 BCAS4 TBC1D10C BLOC1S4 EMD AK7 NACC2 TMEM121 GDI1 AHR BRPF1 GRIPAP1 MOB3A LARP4 TSEN54 CYBC1 EIF2S1 GZMB INF2 PWWP2B CD55 RBL2 SLC25A14 NUDT16L1 SUZ12 TMEM9B CBLL1 PKIA SELENOK RO60 HELB SLC25A42 CFAP43 PNPT1 NARS1 TNFSF13B APBB1 UFL1 GBP1 IL17RB LACTB MANSC1 IFIT2 GIMAP7 EXOSC9 IFIT5 CCT8 SERBP1 PABPC4 HBG2 LRRN3 BLZF1 HSPA1A RPAP3 MYO1G PRKCA CNOT6 TENT4A AKAP9 GPBP1 UPP1 GALNT11 SNTB2 KRR1 ANKRD13D ZNF165 USP53 MIDEAS STAP1 BAX PTTG1 WARS1 FXN PARP12 KIF1B GIMAP4 PMAIP1 NIN PRSS23 ARHGEF3 SLC6A9 RLN1 VASP CHAMP1 THBS1 BAHCC1 CRIP1 PFDN2 RFC5 SPOP BIN2 KDSR HIF1A CFAP99 PYCR1 SLC35A1 STAMBPL1 SNX14 RABL2B TRAFD1 MIEN1 CCDC69 XAF1 NFKB1 UTP11 IL10RA RAB3GAP1 BAIAP3 ARHGAP30 SF3B1 ZMYND8 SLC7A5 ELF1 MADD TTL PLB1 CD82 GGA1 UBXN11 SKI RAB8B ABI2 RTP4 NLRC5 ARF1 NEK8 STING1 CCDC30 TRRAP IAH1 ARK2N SMAP1 NUP88 TRAF1 CLEC2B MYDGF LRRC70 CHFR PLEKHG3 ALKBH7 STARD9 LGALS8 SH3BGRL3 SLK EMG1 TMIGD1 DOP1A GNG5 ATP2B4 SHMT1 IDH2 CCDC88B ATAD3B PLCG1 CHD3 ATP8B4 PSMB8 GFPT2 KMT2A SLC4A7 GYPC CCAR1 NAPA NCOA7 PWWP3A ADCY7 KIF20B UBE2K AMPD3 GGT5 SLC20A1 AKNA SEC24D ENDOD1 HDAC1 TSPAN32 LRRC3 USP14 DDX60 RGL1 RIF1 PSMB5 FYN RIPOR1 CYFIP2 LSM14B ARRDC1 CNDP2 NTAN1 CSNK1E ARHGEF18 ATP5IF1 SRP54 PPP1R3E CARD16 MKNK2 ZNF267 CTSF ADPRS ATP8B2 WIPF1 KARS1 UHRF2 RBCK1 CMC2 PSMB9 SRSF6 CSNK1G3 RSPH14 PSME4 PPP1R37 FAM107B BAZ1A CSF1 SLAMF7 RGS1 JAKMIP1 TNFAIP8 KNCN PLAAT4 DZIP3 IL5RA REL ERH TTC17 CAPN15 ZFYVE26 IRS1 LZTFL1 MMUT CEP112 TGFBR1 TMEM120B LY6E SPCS3 SNAPC3 VSIG10L GADD45G NEK2 DNAH7 NOLC1 POLH DCTPP1 CYREN CLPP DGKZ SMC1A ACIN1 BCAT2 MPRIP QKI C19orf25 EMC6 CREM PCM1 ALDH3A2 TRA2A AXIN1 ATG2A ERC1 CEMIP2 MPHOSPH9 PSMD1 RHOT2 GOLPH3L OR4D9 CNPY4 APBA3 ZEB1 PLSCR1 IL27RA LLGL2 LRP8 HNRNPK USP15 SH3BP1 HAPLN3 IL16 VPS8 DNAJB6 GART ELOVL6 LMO4 PNISR AKAP8L SRRT ISG20 CAST H1-2 GATD1 FKBP11 C19orf44 ITGAX PHYH PPP1CC IFI6 LINS1 APOL1 SSBP4 AP1AR TMEM263 CHST11 USP18 ITPR3 CCT7 CARD19 DNAJC13 ZNF107 RELL2 ATF4 GLCCI1 THAP11 DTNBP1 APOL6 SPRYD4 SESN2 SEMA5B RESF1 UBASH3A DUSP5 AHSA1 SLC12A9 OGT MR1 ATM CASP10 NDUFV1 MTG1 USP19 RPS6KA1 PPM1M DCUN1D5 NLRP1 VAMP2 BSCL2 MICAL1 CFAP298 HIC1 TBC1D24 KAT6B FILIP1L PTPN2 DIDO1 IRF8 CATSPERG S100A4 SNRNP200 RAB27A SHFL DDX21 TRIM69 RNF7 UHMK1 TMEM140 LEMD3 H2BC17 BUB1 ZFP36L2 UVRAG STAT1 REEP5 BAHD1 LUC7L3 MTMR1 KIAA0040 NISCH DTX3L MED31 IL17RA SPAG1 CD33 PROK2 CIZ1 NDUFAF6 COLGALT1 CTNNBL1 KLHL5 TRIM14 NUPR1 AGO4 GNAO1 TRIM8 UNC13D CTSC RAB5IF RASSF1 DPP4 PLEKHJ1 ANK1 FUZ CFAP126 LBH CASK ZMYM5 PCYOX1 OAS2 RMI2 EME2 PHLDA2 TDRD3 C21orf91 PIEZO1 FBXO11 PDE4D EHD4 ORAI2 RTN3 OAS1 DNPEP ANKS6 FASLG IRF7 FASTKD1 CLDND1 HCFC2 NRDC CCDC117 FGD3 PPM1K TENT4B PARP11 USF2 C1orf56 GBP3 ARPC1B PDLIM2 TMEM131L HIVEP1 IFI44 SAMD9 JAK2 TMEM250 TAPT1 PEAK1 CAPN10 MPZL3 NAGS MOV10 SRBD1 DENND4A LIMK1 DYNC2LI1 NAA35 FARSA BIRC3 IL12RB2 ACAD8 RSRP1 HELZ2 SELL STX11 IFT56 BATF TRAF3IP3 CHAC1 KTN1 POT1 FDXR PDIA6 TSPAN5 PLCB2 PTMS EPB41L5 ITGAL FCHSD2 CHD8 RASGRP3 POM121L2 JMY MYADM CEBPE ZSCAN23 CD63 PASK GRK5 ECHDC2 FAR2 R3HDM1 CYLD CENPH IFT38 CETN2 R3HDM2 GAS2L1 FNBP1 PSENEN C1QTNF6 FOXP1 CCAR2 ANXA11 LRRC42 MYCBP2 DNAH6 NSMCE2 TMEM120A PM20D2 XPO1 SH3GLB1 OAS3 TACO1 AAK1 E2F3 CTSS RPL23A STAU1 SMG1 CCIN IFNW1 SOCS2 AKAP17A HSP90AA1 SLC38A5 ZNF672 TARS1 ANKRD36B DHX9 LMBR1L SIDT1 ITGB2 EWSR1 MAN1C1 NF1 SYAP1 SLC16A7 UBTF APBB3 CTH CD6 TRAF5 SUPT5H SNRPD1 ARLN STK16 ZNF683 FURIN ME2 MIER1 TNFSF4 CRIP2 TP53BP1 IFITM3 TINF2 CTBS GBP5 RBM39 SLC2A4RG AOAH NKTR MCM7 PHTF2 BRD7 LTB UCP2 PDE4B TMEM126B LMAN1 C12orf57 CMIP SRSF5 IFT70A TBC1D1 THG1L CPNE2 BECN1 DYNLT1 STN1 MATK IDH3A TPP2 TDRD7 DRC2 ZSWIM6 LPAR3 NT5C3A UBE2L6 ADGRG5 EPSTI1 SLC1A4 SETX TCAF2 B4GALT3 STAG2 SEPTIN9 CNN2 ZCCHC2 FGD2 NARF COPB2 TANK TBL3 EIF2AK2 DDX60L CNP ARID4A VIM P4HA1 PTPN12 PIK3CD SQOR LRRC23 DBN1 MXD1 PLAUR CST11 YPEL3 RNF125 ZFYVE27 STX16 TMEM217 PNPLA2 CLSTN3 GADD45A S100Z RALA CASP4 HOXB9 PRF1 PDGFRB PCGF5 GLIPR1 SCARB2 TRA2B TNFSF10 ANXA6 DDX46 RSAD1 ARL6IP5 SLC25A36 SIGIRR JMJD1C MOB1A SBNO2 DIP2A WDR54 GPATCH4 MIMS2 CDCP1 MIB2 FUNDC1 PAXBP1 FTL GSDMD ARHGAP4 LENG8 MAP7D1 ZNF738 TRIM56 BAG1 RNF34 ZNF148 UBALD2 ANP32B SAMD9L NAE1 IFIT3 PSTPIP1 HPS5 AKT3 DDX47 PARP4 TRIM34 ANKIB1 APBB1IP ANKRD63 TCTA DPYSL2 LIPA JAML PBXIP1 IPO8 MYL12A SCOC ATP7A ACTR3 PTK2B ZNF692 DOCK8 PPP1R15A LRRC37B CDK10 TNFRSF1B KLHL24 TMC8 KLHDC9 GCH1 DMAC2L UXS1 NUP160 BIVM TCF3 TAP2 HEXIM1 SOS1 DGKE UCP3 MMS19 KIF24 CLN3 BIN1 PSMA7 FOSL2 LIMS1 FUBP1 SNRNP48 TRIM5 BUB3 CHMP5 XRN2 PRKD2 SORT1 TSHZ1 VPS37B RCSD1 RPS4X DOCK10 FAM120A RASSF3 EPAS1 C16orf54 SYTL2 TRIM38 UPF3A STK38 HPCAL4 SCAF11 NBEAL2 STK36 ARHGAP9 ID2 S1PR1 CDKN1B ICOS GMPR SPAG6 CFAP206 KLF2 SLC27A3 CHST12 SYNCRIP PNN BCL3 IFT81 ANKRD28 IFT25 ALDOA IFI44L NEDD1 PTPN1 UBA2 SAMHD1 ZBTB18 USP10 ACO1 IFITM1 SLC2A3 PLEKHB2 AARS1 CBX3 MAZ RPF2 SETBP1 LRRC2 CDK5RAP3 PSME2 TRAPPC10 ETNK1 IFIT1 PAPOLG USP42 STK10 AMPH CD200R1L ERAP2 TMX1 THEMIS2 KNOP1 ZBTB34 RNF213 CD5 MAP3K20 UBE2I FAM20B TRIB1 PIK3R1 KDELR3 PHKA2 CNIH2 TNF PCMTD2 RP2 SH2B1 RWDD2B SYNGR2 SNAPIN TP53I13 TNKS2 SAP130 RBM25 DAPP1 ABCA7 CD44 GPR27 PLEKHF1 IFT172 XIAP PTGER4 PHF11 RPS11 ANKRD18B IL18RAP CCDC61 ECH1 IFI35 METRNL PRNP TMEM231 KDM8 ZNRF1 IL4R PLEKHG2 LGALS9 SMAD3 SPATS2L CD47 HAGH CD9 CATSPER2 NFATC3 ZC3H4 LPIN2 SUGP2 RBM33 JAK3 FBXO9 HLA-DMB SLC35G2 TMEM71 CENPI ADAM19 APMAP MRFAP1 SLC27A2 NADK ARMC5 RGS10 CMTM7 PTBP1 RASGRP2 DTX4 HERC6 RUNX3 NFKBIZ XRN1 PHF19 HPGD PABPC1 ISG15 CD38 COTL1 MYD88 CLDND2 DPY19L3 PARP10 CALM1 PLEKHO1 TBX21 TSPYL2 TPM4 CSE1L SH2D3C NFATC2IP SGPP2 NFKBIE LSM2 ACAP1 KLC1 TOMM6 TTF2 STAT2 HYCC1 NUB1 KDM3A CXCL3 SLC16A1 CSAD TRIM25 IRF9 SOCS3 ZC3H12A CD164 MTA1 PES1 BAIAP2 CEP250 HLA-E CYTH4 CCNL2 TPI1 GAMT DGKA LANCL2 RTF1 FBRSL1 TTLL3 ETV7 MAP3K5 GRAMD1A INAFM1 MAN1A1 KCNAB2 OPRL1 ACSS1 HNRNPH2 GFM1 FLOT2 C7orf57 DKC1 EVC SCAMP1 SKIL PBX4 RAP1GAP2 CHTF8 WWP1 HSDL2 MSL3 GSE1 PML ITPA TRIM21 TTC38 CCNL1 ADD1 ZMPSTE24 ELOC DHX36 STAT5A CCDC40 CCZ1 PRP4K SRFBP1 HK2 UNC93B1 MOK ACTL9 CFDP1 HDAC6 ARHGAP11A EIF2S2 HPS4 SLC16A11 NAAA ABHD1 EMID1 APOL3 PPIB FRMD4B PPP1R12C ATG16L1 RPS26 ELP1 DRC10 CIBAR2 ENDOU PRDM1 NFKBIA MAF TTC39B ECE1 CDK5R1 ZNF318 SAT2 MSL1 CXorf38 FNDC3B H2AC6 SLC51A REV3L TRAM2 PTPN4 UBQLN2 DCAF10 SP140 SMG7 RNF187 APEX1 MPHOSPH8 UEVLD CEBPB PI4K2B TMT1A ATG16L2 FBXO6 SLFN5 SLAMF8
Column: mmc16.xlsx-IFNB_Epi__-_NA-ENSEMBL

Paper: PMC7049906 (part 3 of 5)
